Paper: PMC11932605
Gene lists read by software from the paper's tables and supplementary files (Rummagene). Names were converted to human gene symbols, whatever the organism studied; row order is not kept.

Column: as9-6-e558-s001.pdf-15-S21
Genes (5): RPS16 RPS17 RPS18 RPS19 RPS20
